Paper: PMC8456780 (part 4 of 10)
Gene lists read by software from the paper's tables and supplementary files (Rummagene). Names were converted to human gene symbols, whatever the organism studied; row order is not kept.

Column: mmc7.xlsx-cl13_PBM_vs_other_tissues-Supplemental_Table_6_Significantly_upregulated_genes_for_each_tissue_per_cluster_related_to_STAR_Methods_Quantification_and_Statistical_Analysis
Genes (331): AAK1, ACSM3, ACSS1, AEBP2, AFF1, AGFG1, AGO1, AGO3, AGPAT3, AGTRAP, AHNAK, AIG1, AKR1C3, AKT1, ALDH2, ALPK1, AMFR, ANGEL2, ANKRD13A, ANKRD13D, ANKRD16, ANXA1, APOL2, AREG, ARFGEF1, ARHGAP21, ARHGAP22, ARL8A, ATAD2B, ATP13A3, ATP2B4, B3GALT6, BCL2, BCR, BLTP1, BRD1, BRI3, BSPRY, BTBD7, BTN3A2, C1orf21, CAPG, CARD16, CASP8, CAVIN1, CCDC57, CCDC71L, CCNY, CD38, CD81, CDC14A, CDYL, CEP55, CIT, CLDN10, CLEC2B, CLIP1, CLPTM1L, CNOT6, COPRS, CPT1A, CREBBP, CRTC3, CTDSPL, CTSZ, CXCR4, DDHD1, DDI2, DEAF1, DENND6A, DEXI, DHRS11, DOCK11, DST, DTX3L, DYRK1A, DYRK2, EID2, EIF4G3, ELK4, EMID1, EMILIN2, ENDOG, ENG, ENTR1, EPC2, EPSTI1, ERAP1, ERAP2, EREG, ERO1A, ESYT2, FAM193A, FAM89A, FAM89B, FBRSL1, FBXL20, FBXW7, FCHSD2, FHIP2A, FHL1, FOXK2, FRAT2, GATD3, GCLC, GCNT1, GLCCI1, GLIPR1, GNA12, GSK3A, GUCY1A1, GUCY1B1, HAUS3, HAUS4, HBB, HEXD, HLA-F, HSH2D, HTT, IFI35, IFI6, IFITM3, IL18, IMPA2, INCENP, INO80D, INTS1, IRS2, ITPR2, KCMF1, KCNAB2, KDM3B, KIF13A, KLF13, KLF16, KLF9, KLHL5, KMT2B, LNPEP, LPGAT1, LRMDA, LRRC75A, MAML3, MAN1A1, MAP3K5, MARK2, MBD2, MCTP2, MED13, MED13L, MED23, MEX3C, MGAT4B, MGLL, MIDEAS, MLLT6, MPND, MPO, MPRIP, MRGBP, MSANTD3, MSL1, MSL2, MSRB3, MT-ATP8, MTURN, MXD4, MYO9B, MZB1, NADK2, NCK2, NCOA1, NCOR2, NEDD4, NELFB, NF1, NFIA, NFIC, NFIX, NIN, NPDC1, NSMCE3, NUMA1, NUP214, ORAI1, OSBP, PACS1, PAN3, PARP14, PARP4, PCNX4, PDE7A, PGAM5, PHC2, PKP4, PLAAT4, PLEKHA3, PLEKHM2, PLEKHO1, PLXNC1, PLXND1, PPFIA1, PPP2R3B, PRH1, PRKCB, PSMB9, PTGER2, PTGR3, PURA, PURB, R3HDM2, RABGAP1, RABGAP1L, RALGPS2, RBM15B, RBM43, RC3H1, RC3H2, RETREG2, RFLNB, RFNG, RIPOR2, RNF125, RNF169, RNF19A, RNF213, RNPC3, RPGR, RREB1, RRP36, RUFY2, RUFY3, RYK, S100A10, S1PR4, SAMD1, SAMD9, SAMD9L, SAP30L, SAPCD2, SCAI, SCARB2, SEMA4D, SENP7, SETX, SFT2D2, SH3GLB2, SIK3, SLC12A6, SLC2A4RG, SLC66A2, SMAP2, SMIM10, SMIM3, SOCS4, SOS2, SOX12, SP140L, SPECC1, SPPL2B, SPTAN1, ST8SIA6, STAT1, STK11, STK17B, STK24, STRN, TAOK1, TBC1D1, TET2, TFEC, TGFBRAP1, TGIF1, THAP12, TLK2, TMEM131, TMEM203, TMEM220, TMEM238, TMEM250, TMEM259, TMT1A, TNFSF13B, TNK2, TNRC18, TPD52, TPRN, TRAPPC10, TRIB2, TRIM25, TRIM38, TRIM52, TRIOBP, TSC22D3, TSPYL4, TST, TTC39C, TTL, UBN2, UBR2, UPF1, USF2, USP12, USP24, UTRN, VAV3, VEGFB, VKORC1L1, VPS13A, VPS13C, XAF1, XPNPEP3, YPEL2, YPEL3, ZBED3, ZBED4, ZBTB20, ZBTB7A, ZC3H4, ZDHHC2, ZFP14, ZFPM1, ZFX, ZNF33B, ZNF439, ZNF598, ZNF639, ZNF652, ZNF787, ZNF91, ZNRF2

Column: mmc7.xlsx-cl13_ABM_vs_other_tissues-Supplemental_Table_6_Significantly_upregulated_genes_for_each_tissue_per_cluster_related_to_STAR_Methods_Quantification_and_Statistical_Analysis
Genes (437): ABCB10, ABO, ACADS, ACOT2, ACSM3, ACSS1, ADD2, ADNP2, AFTPH, AGPAT3, AGTRAP, AHSP, AIG1, AKR1C1, AKR1C3, AKT1, ANK1, ANKRD13A, ANXA1, ANXA2, APOC1, APOE, AREG, ARFGEF1, ARFGEF2, ARHGAP21, ARHGAP5, ARHGEF12, ARID5A, ARK2N, ARL8A, ARRDC3, ASAP1, ATG14, ATOSA, ATP11B, ATP13A3, B4GALT1, BACH1, BCL3, BCOR, BHLHE40, BLTP3B, BRD1, BSPRY, BTBD2, BTBD6, C6orf89, C8orf82, C8orf88, CA1, CA2, CABLES1, CAPRIN2, CARM1, CAVIN1, CCDC71L, CCNY, CD151, CD36, CD38, CDADC1, CDC14A, CDC42BPA, CDH1, CDK17, CDKN1B, CDKN2C, CDS2, CDYL, CENPB, CFL2, CHST11, CHSY1, CLEC2B, CLU, CLUH, CNNM2, CNST, COG3, CREBBP, CREBRF, CRTC3, CSGALNACT2, CSNK1E, CTDSPL, CTSZ, CXADR, CXCR4, CYLD, DCAF5, DCTN4, DDHD1, DDIT4, DDX39B, DDX51, DENND11, DENND6A, DHRS11, DMXL1, DNAJA4, DVL3, DYRK1A, EHBP1L1, EMID1, ENG, EPC2, EPCAM, EPOR, EPSTI1, EREG, ERN1, ERO1A, ETAA1, FAF1, FAM13A, FAM193B, FAM76B, FAM89A, FBRS, FBRSL1, FBXL3, FBXO33, FBXO42, FEM1B, FHIP2A, FHL1, FHL2, FLNA, FOXJ3, FOXK2, FURIN, GAB1, GALNT10, GALNT6, GCLC, GLIPR2, GNA12, GOLGA8B, GPR27, GRAMD4, GSK3A, GTF2IRD2, GTF3C4, H2AC14, H3C2, HAPSTR1, HAUS3, HBA1, HBB, HBQ1, HECTD4, HES6, HINT3, HIPK3, HOMER2, HOXA10, HYCC2, ID2, IER5, IFI6, IFITM3, IL18, ILRUN, IMPA2, INAFM2, INO80, INO80D, INTS1, ITCH, JMY, JOSD1, KBTBD2, KCMF1, KCTD18, KDM3A, KDM5D, KDM6A, KIDINS220, KLF13, KLF16, KLF9, KLHL24, KLHL5, KMT2B, LATS2, LCA5, LMNA, LPGAT1, LRBA, LRRC37B, LRRC75A, LSM14B, MAML3, MAP3K3, MAP3K8, MAPKAPK2, MBD2, MED12L, MED13, MED23, MED9, METTL14, MEX3C, MFSD12, MGAT4A, MGAT4B, MICAL3, MIMS2, MMS22L, MOB1B, MPND, MPRIP, MPZL1, MSANTD3, MSL2, MSRB3, MT-ATP8, MTMR12, MTURN, MXD1, MXD4, MXI1, NADK2, NBL1, NCOR2, NECAB1, NECAP1, NECTIN1, NEDD4, NEDD4L, NFAT5, NFIA, NFIC, NFIL3, NFIX, NFKB2, NIBAN1, NIBAN2, NIN, NMU, NR1D2, NT5M, NUP153, OGFRL1, OPTN, OSBP, OSGIN2, OTUD1, PACS1, PARP9, PBX3, PCDH9, PCGF5, PCIF1, PDIK1L, PDK3, PER1, PGAM5, PHACTR2, PHC2, PHC3, PHF12, PHTF2, PIK3CA, PIR, PKD1, PLAAT4, PLEKHA3, PLEKHF2, PLEKHM2, PLXDC2, POLK, POLQ, PPP1R12C, PPP2R2D, PPTC7, PRKAA1, PROK2, PROSER2, PTAR1, PTBP2, R3HDM2, RAB11FIP2, RAB2B, RANBP9, RAPGEF2, RASA2, RBM15B, RBM48, RC3H2, RELB, RETREG2, RFLNB, RFNG, RFWD3, RFX2, RFX7, RHOQ, RIC1, RICTOR, RIPOR2, RLF, RNF103, RNF144B, RNF169, RNF19A, RNF38, RNPC3, RPRD1B, RRP36, RUFY3, SAMD1, SAP30L, SAPCD2, SAV1, SCAF8, SCARB2, SCPEP1, SECISBP2L, SELENOP, SENP1, SESN3, SESTD1, SFT2D2, SH3GLB2, SIAH1, SIK3, SKIL, SLC12A6, SLC2A4RG, SLC31A1, SLC35D2, SLC66A2, SLC9D1, SMAD1, SMAD3, SMIM10, SMIM3, SNIP1, SNRK, SNX9, SOCS3, SOS2, SOX12, SP140L, SPOPL, SPRY1, SPTA1, SSH2, SSX2IP, STEAP3, STK11, STK17B, STK24, TADA1, TAPT1, TEC, TENT5C, TERF2, TET2, TGFBRAP1, THAP12, THEMIS2, TIMM23B, TLK2, TMEM238, TNFSF13B, TP53BP2, TPD52, TPRN, TRAPPC10, TRIB2, TRIM26, TRIM38, TSPAN17, TST, TTC21B, TTC39C, TTC8, TTL, TUBB2A, TUSC1, UBE2H, UBN2, UBR4, UIMC1, UPF1, USF3, USP12, UTY, VAV3, VCPIP1, VEGFB, VPS39, VTI1A, WASL, WHAMM, WWC3, WWP2, YES1, YOD1, YPEL2, YPEL3, ZBED3, ZBTB20, ZBTB7A, ZBTB8A, ZCCHC2, ZDHHC2, ZDHHC20, ZDHHC5, ZFP91, ZFPM1, ZGRF1, ZNF107, ZNF12, ZNF160, ZNF217, ZNF254, ZNF350, ZNF358, ZNF395, ZNF507, ZNF529, ZNF555, ZNF618, ZNF639, ZNF652, ZNF708, ZNF746, ZNF777, ZNF787, ZNF8, ZNF850, ZRANB1, ZSCAN2

Column: mmc7.xlsx-cl14_eFL_vs_other_tissues-Supplemental_Table_6_Significantly_upregulated_genes_for_each_tissue_per_cluster_related_to_STAR_Methods_Quantification_and_Statistical_Analysis
Genes (118): AARS1, ACY3, ALDH4A1, ANAPC2, ANGPT1, ANKRD46, ARFRP1, BET1, BOLA1, BPHL, BTBD10, CACNA2D3, CAMK1D, CARS1, CASP3, CCDC51, CCDC77, CCDC86, CD200, CD300A, CD7, CDIP1, CHCHD4, CHD7, CHMP7, CIDEB, COQ9, CPT2, CSTF1, CSTF2, CTU2, DHODH, DLAT, DNAJA3, DNMT3B, DPH2, EED, ELP3, EMC2, EMILIN1, FADD, FANCL, FAR2, FASTKD2, FHL3, GCHFR, GEMIN6, GOLM1, GOT1, H2BC15, HBG2, HDHD2, HMGA2, HMGCL, IGF2BP1, IGF2BP3, INKA1, JPT2, KIF20A, KNSTRN, LIN28B, MAPDA, MED11, METTL13, METTL3, MGME1, MIX23, MKKS, MRM2, MRPL39, MRPL49, MSRB1, MTERF3, MTRFR, NEK6, NIF3L1, NR2C2AP, NUP35, OMA1, PCK2, PEX19, POLR1G, PREP, PRKAB1, PRSS21, PTGES2, RAB7B, RCCD1, RGS18, RHEX, RNF34, RPP25L, RRP9, RRS1, SERPINH1, SIRAL1, SLA, SLC16A3, STK38, SURF6, SUSD3, TAF5, TBL2, TGDS, TIPE2, TRMT13, UBL4A, UMPS, UQCC1, VAPB, VPS33A, WDR3, WDR4, WDR77, WRAP73, ZBTB16, ZC3HC1, ZW10

Column: mmc7.xlsx-cl14_FL_vs_other_tissues-Supplemental_Table_6_Significantly_upregulated_genes_for_each_tissue_per_cluster_related_to_STAR_Methods_Quantification_and_Statistical_Analysis
Genes (28): ALDH1A1, ANGPT1, BANP, CAVIN2, CREB5, CXCL2, CXCL3, DEPTOR, DNAJB9, DOHH, ERVK3-1, GATD3, H2AC4, H2BC21, HMGCS1, HOXA7, IKBKE, INSIG1, LRRC61, MAFF, PTCH2, PTGS2, SOCS2, STMN3, SVOPL, ZFP36L1, ZNF3, ZNF574

Column: mmc7.xlsx-cl14_FBM_vs_other_tissues-Supplemental_Table_6_Significantly_upregulated_genes_for_each_tissue_per_cluster_related_to_STAR_Methods_Quantification_and_Statistical_Analysis
Genes (40): CCL3, CCL3L1, CCL4, CD83, CXCL2, CXCL3, CXCL8, DNAJB9, GNG11, H2BC13, H2BC21, H2BC5, HSPA1B, ICAM1, ID1, IER3, LMNA, MAFF, MFAP4, NINJ1, PIM2, PLK3, PTGER2, PTGS2, PTX3, RAMP1, RASGEF1B, RELB, RGS1, RHOB, SERTAD1, SKIL, STX11, TCF7, TGIF1, TNFRSF12A, TRIB1, VPREB1, ZC3H12A, ZFP36L1

Column: mmc7.xlsx-cl14_PBM_vs_other_tissues-Supplemental_Table_6_Significantly_upregulated_genes_for_each_tissue_per_cluster_related_to_STAR_Methods_Quantification_and_Statistical_Analysis
Genes (354): AAK1, ABHD15, ABR, ACSL4, ADCK2, AFF1, AFF3, AGFG1, AGO1, AGO4, AGPAT5, AGTPBP1, AIG1, AKAP11, AKNA, AKR1C3, AKT1, ALDH2, ANKRD13A, ANKRD39, ANKRD44, APAF1, ARFGEF1, ARHGAP26, ARL4C, ASAP1, ASXL2, ATL3, ATM, ATP13A3, ATP2B4, AUTS2, B3GALT6, BLTP1, BLTP2, BMP2K, BRD1, BRIP1, BTAF1, BTBD6, BTN3A2, BUB1B, C1orf21, C8orf82, CAD, CAMKK2, CAPN2, CAST, CBL, CBR1, CCNF, CCSAP, CDC14A, CDKN2C, CDYL, CENPA, CENPB, CEP128, CEP164, CEP192, CEP55, CEP97, CERK, CHAMP1, CHML, CIITA, CIMAP1B, CIT, CLASP2, CLDN10, CLEC12A, CLMB, CLU, CPD, CPLANE1, CRYBG1, CST7, CTSH, CYFIP1, DACH1, DAPP1, DDX51, DENND1B, DENND4A, DENND4B, DENND6A, DIDO1, DNAJC13, DOCK10, DOCK11, DOCK5, DPYSL2, DST, DUSP22, E2F8, ECT2, EDEM3, EHBP1L1, ELANE, ELK4, EMILIN2, ENDOG, ENTR1, EPHB6, ERC1, ERCC6L2, ESCO2, F13A1, FAAH, FAM111B, FAM89B, FBRSL1, FBXW11, FCF1, FCHSD2, FHL1, FKBP15, FKBP5, FLNB, FLT3, FNDC3B, FOXN2, FRAT2, FRYL, FUT4, FUT7, FYN, GABPB2, GATD3, GCLC, GIGYF1, GIT1, GLG1, GNPTG, GOLGA3, GTF2A1, GTF3C1, H2AC16, HDAC9, HERC5, HEXD, HGF, HLA-DQA1, HLA-F, HRAS, HTATIP2, IFI27L2, IFI35, IGSF6, IL16, IL18, INCENP, INSR, INTS1, ITGAL, JAK2, JOSD2, KDM5C, KIT, KLF13, KLF9, KLHL5, KMT2B, KNTC1, LAIR2, LARP4B, LCORL, LILRB4, LKAAEAR1, LPGAT1, LTB4R, MAN1A1, MAP3K1, MARK2, MAVS, MBD2, MBD3, MCUB, MDFIC, METRNL, MGA, MGLL, MIB1, MNDA, MON2, MPND, MPRIP, MS4A7, MSRB3, MT1X, MTOR, MTURN, NAALADL1, NAIP, NBAS, NCK2, NCOA1, NCOR2, NELFB, NF1, NFX1, NPDC1, NPLOC4, NPTN, NSMCE3, NUP188, OGT, OTULINL, PARP4, PCNX4, PDE7A, PHACTR2, PHC2, PHF21A, PHKB, PIK3AP1, PIK3CB, PIK3CD, PIKFYVE, PITPNA, PKP4, PLCB1, PLCB2, PLEKHM2, PLPPR3, PLXNB2, PLXND1, PMM2, POLQ, POU2F2, PPFIA1, PPP2R3B, PPP2R5A, PPP3CB, PRELID2, PREX1, PRH1, PRKAR2B, PRKX, PROM1, PRR14L, PRRG4, PUM2, PURA, R3HDM2, RABGAP1, RALGPS2, RAPGEF1, RBL1, RCAN3, RFNG, RHOQ, RIPOR2, RNASE6, RNF169, RNPEPL1, ROCK2, RPS6KA5, RRAGD, RRP36, RUFY1, RUFY3, RUNX2, SAMD1, SAMD9L, SAMHD1, SAPCD2, SEC16A, SERPINB10, SFMBT2, SFT2D2, SH3GLB2, SIPA1, SLC25A24, SLC25A28, SLC25A29, SLC2A5, SLC40A1, SLC44A1, SLC4A7, SLC71A2, SLCO3A1, SMCO4, SMG6, SMIM10, SOS1, SOS2, SPARC, SPATS2L, SPG11, SQOR, SRGAP2C, STAC3, STK11, SUCNR1, TAF1, TAOK1, TAP1, TASOR, TASOR2, TBC1D10B, TBC1D22A, TBC1D2B, TBC1D9B, TERF2, TET2, TFEC, TIMP2, TMEM131, TMEM203, TMEM238, TMEM250, TMT1A, TRADD, TRAF5, TRAPPC11, TRAPPC12, TRIM14, TRIM22, TRIM25, TRIO, TRIOBP, TSPAN33, TSPOAP1, TST, TYK2, UBE3C, UBN2, UBP1, UBR2, UBR4, UGGT1, UNC93B1, VAV3, VEGFB, VKORC1L1, VPS13A, VPS53, XRCC2, YPEL3, ZBED3, ZBTB20, ZC3H4, ZDHHC2, ZDHHC5, ZMAT1, ZNF37A, ZNF439, ZNF524, ZNF652, ZNF787, ZNF91, ZNRF1, ZNRF2

Column: mmc7.xlsx-cl14_ABM_vs_other_tissues-Supplemental_Table_6_Significantly_upregulated_genes_for_each_tissue_per_cluster_related_to_STAR_Methods_Quantification_and_Statistical_Analysis
Genes (274): ABHD17C, ACSL1, ADAM28, ADNP2, AGFG1, AKT1, ANKHD1, AP1G1, ARHGAP21, ARHGAP26, ARL8A, ARMH3, ATAD2B, ATP11B, ATP13A3, B3GNT5, B4GALT1, BAK1, BCL3, BCL6, BCR, BEX1, BHLHE40, BLTP3B, BPNT2, BRD1, BTAF1, C9orf72, CAPN2, CAST, CBX4, CBX6, CCDC69, CCDC71L, CCNT1, CCSAP, CD151, CDKN1B, CHP1, CHRNB1, CHSY1, CIMAP1B, CLIP1, CLU, COG3, CREBBP, CSGALNACT2, CSNK1E, CTU1, CYTH1, DCTN4, DDIT4, DGKD, DMXL1, DNAJC5, DSE, DSTYK, E2F1, EDEM1, EHBP1L1, ELANE, ELF4, EMID1, EMILIN2, ENPP4, EREG, FAM199X, FAM91A1, FHIP2A, FHL1, FOSL2, FOXJ3, FOXK2, FURIN, FZR1, GAB2, GABARAP, GABARAPL1, GAS7, GLIPR2, GLTP, GNA12, GNA13, GPR183, GPR27, H2AC16, HAUS3, HBB, HBEGF, HBP1, HDGFL3, HECA, HECTD4, HLA-DQA1, HLA-F, HSF2, HTT, ICOSLG, IER5, IER5L, IFI27L2, IFITM3, IL10RA, INAFM2, INO80, INO80D, IP6K1, ITCH, JDP2, JMY, JOSD1, KCMF1, KLF9, KLHL24, KMT2B, LACTB, LATS2, LEMD2, LRRC37B, LRRC8A, MAML3, MAN1A1, MAP2K1, MAP3K3, MCTP2, MED13, MED23, METRNL, METTL14, MEX3C, MFSD12, MGAT4A, MGAT4B, MGRN1, MPRIP, MSRB3, MTHFD1L, MXD4, NAALADL1, NDEL1, NEGR1, NFIL3, NFKBID, NFKBIE, NPDC1, OGFRL1, OSBP, OSGIN2, OSM, OTUD1, PBX3, PDE4D, PDPR, PDXK, PDZD8, PER2, PFKFB3, PHC2, PHF12, PIK3CA, PIK3CG, PLD1, PLEKHA3, PLEKHM2, PLPPR3, PLXDC2, PMM1, PPM1A, PPP2R2D, PRKAG2, PRKAR2B, PRMT2IP, PROSER2, PTBP2, PTMS, PURB, RAB11FIP2, RAP2B, RAPGEF1, RARA, RASA2, RASSF5, RBM38, RC3H2, RECK, RELB, RELL1, RELT, RESF1, RFNG, RFTN1, RFX2, RIN3, RIT1, RLF, RNF103, RNF144B, RNF166, RNF38, RPRD1B, SEC14L1, SECISBP2L, SELENOO, SERPINE2, SETD1A, SETD7, SH2B3, SH3BP5, SH3GL1, SH3GLB2, SKI, SKIL, SLC15A4, SLC25A28, SLC2A3, SLC30A1, SLC66A2, SLC6A6, SLC7A5, SLC9D1, SLCO3A1, SMIM13, SMOX, SNX9, SOCS3, SPARC, SPATA13, SPATS2L, STRN, SYNJ2, TAMALIN, TAPT1, TET2, TGFBR1, THEMIS2, TLE3, TLK2, TMEM167B, TMEM170B, TMEM238, TNFRSF21, TNKS2, TPD52, TRAPPC10, TRIM26, TSPAN33, TSPOAP1, TSPYL2, TSPYL4, TTC21B, TTC7A, UBL3, ULK4, UPP1, USF3, USP12, USP36, UTY, VEGFB, VTI1A, WDFY1, WHR1, ZBTB21, ZBTB43, ZBTB8A, ZDHHC2, ZDHHC20, ZNF254, ZNF350, ZNF487, ZNF598, ZNF787, ZRANB1, ZZEF1

Column: mmc7.xlsx-cl15_eFL_vs_other_tissues-Supplemental_Table_6_Significantly_upregulated_genes_for_each_tissue_per_cluster_related_to_STAR_Methods_Quantification_and_Statistical_Analysis
Genes (225): ABCB7, ACAP2, ACP1, ACTN4, AK3, ANP32A, ANXA11, API5, APPL1, ARID1A, ARL2, ARL6IP4, ARPC4, ARPC5, ATP5ME, ATP5PF, ATP6V1F, BID, BRD3, BUB3, C19orf25, C9orf78, CCDC14, CCDC85B, CCT6A, CFDP1, CHCHD3, CHMP2A, CMPK1, CNN2, CNOT8, CNRIP1, COIL, COPE, COPS9, COPZ1, COTL1, CRELD2, CSE1L, CTR9, CXXC1, DARS1, DBI, DCUN1D5, DDX27, DGCR6L, DHRS7B, DKC1, DMAC2, DNAJC19, DYNC1I2, EI24, EIF3J, EIF5A, ELOC, ERCC1, ESF1, ETFB, EVA1B, EXTL2, FAAP20, FAM174C, FERMT3, FIS1, G6PD, GART, GATA2, GLO1, GLRX3, GNA15, GSDMD, H4C5, HADH, HBA1, HBA2, HBG2, HDDC2, HEBP2, HENMT1, HPS4, HSBP1, INKA1, IPO5, ISOC2, ITGB1BP1, JAK1, JPT1, KATNBL1, KLHL23, KRTCAP2, KXD1, LARS1, LMO4, LRPPRC, LYAR, LYRM4, MAF1, MARCKSL1, MAX, ME2, MEF2C, MICOS10, MIS18BP1, MLLT10, MPLKIP, MRPL1, MRPL11, MRPL20, MRPL22, MRPL28, MRPL3, MRPL4, MRPL44, MRPS15, MRPS18B, MRPS27, MRPS34, MRPS7, MSH6, MT2A, MTCH2, MTPN, MYC, MZT2B, NAA10, NAP1L4, NBDY, NCBP2AS2, NDUFB10, NDUFB4, NDUFB6, NDUFB7, NDUFC1, NDUFS2, NIFK, NIPSNAP3A, NOL8, NREP, NUDCD2, NUDT1, NUDT5, NUTF2, OAZ2, OTUB1, OXA1L, PAK2, PCNA, PDCD2, PDCD6, PDHB, PFDN1, PFDN6, PGLS, PHF14, PMF1, POLR1H, POLR2E, POLR2I, POU2F2, PPA1, PPIP5K2, PPM1A, PPP1R10, PPP1R18, PRDX2, PRMT2, PSMB5, PSMG1, PTRHD1, RAB2A, RAB8A, RAC2, RAF1, RBX1, RDX, RERE, RHOF, RNASEH2B, RRP1, RSBN1, RUVBL2, SAE1, SAFB, SDHAF2, SGK3, SHMT2, SINHCAF, SKA2, SNW1, SNX6, SPG21, SPI1, SRP72, SRP9, SRPK1, SS18L2, SSNA1, SSU72, STMP1, TARS1, TCEA1, TCEAL8, TCTN3, TIMCC, TIMM17B, TOMM40, TPM4, TPRKB, TRAPPC1, TRAPPC3, TRAPPC4, TRIR, TRMT1, TSR1, TWF2, TXN2, TXNDC17, UBE2I, UBE2L3, UBE2N, USP34, VPS35, ZC3H13, ZCRB1, ZMYND8

Column: mmc7.xlsx-cl15_FBM_vs_other_tissues-Supplemental_Table_6_Significantly_upregulated_genes_for_each_tissue_per_cluster_related_to_STAR_Methods_Quantification_and_Statistical_Analysis
Genes (12): ANXA1, CCL3, CD83, GADD45B, ID2, IGLL1, KLF2, KLF4, MPO, PRTN3, RGCC, RGS1

Column: mmc7.xlsx-cl15_PBM_vs_other_tissues-Supplemental_Table_6_Significantly_upregulated_genes_for_each_tissue_per_cluster_related_to_STAR_Methods_Quantification_and_Statistical_Analysis
Genes (784): A1BG, AAMDC, ABHD12, ABHD14B, ABHD17A, ACADM, ACAP2, ACBD3, ACO1, ACOT13, ACSF3, ADD1, ADD3, ADK, ADNP, AGO1, AGO2, AHI1, AHNAK, AIP, AKAP13, AKAP8L, AKNA, AKR1C3, ALDH16A1, ALDH2, ALKBH7, AMFR, ANGEL2, ANKRD11, ANKRD13D, ANKRD17, ANKRD36C, ANKRD44, ANKS1A, ANXA5, AP3B1, AP3M2, APBB1IP, APPL1, AREG, ARFGAP3, ARFGEF1, ARHGAP25, ARHGAP26, ARHGAP30, ARHGEF6, ARID1A, ARID1B, ARL14EP, ARL2, ARL8B, ARMC10, ARMH1, ARPC5, ARRB2, ARRDC1, ASXL1, ATAD2, ATAD2B, ATAD5, ATG10, ATP2A3, ATP8B4, ATP9B, AVP, BAALC, BAD, BAG1, BAHCC1, BBLN, BCAS4, BCCIP, BCL11A, BCL2, BKGD, BLTP1, BOD1L1, BPTF, BRCA2, BRCC3, BRD1, BRD4, BRF1, BRI3, BRMS1, C11orf68, C15orf40, C15orf61, C1orf162, C1orf21, C21orf58, C9orf72, CALN1, CAMTA1, CAPNS1, CAPRIN1, CARF, CARS2, CASP2, CASP4, CAVIN2, CBX4, CCDC171, CCDC174, CCDC186, CCDC57, CCNB1IP1, CCNG2, CD38, CD81, CDC14A, CDC27, CDC5L, CDK13, CDK6, CDKAL1, CEBPA, CEBPB, CEBPZ, CENPF, CENPU, CEP170, CEP350, CEP57, CEP68, CFAP68, CHD3, CHD8, CHEK1, CHMP3, CHRAC1, CLPTM1L, CMBL, CNOT6L, CNOT8, CNST, COG1, COPS7A, COQ8A, COX20, CPNE3, CPT1A, CRLF3, CRTAP, CRYL1, CSNK1A1, CSNK2A2, CSRP1, CTBP2, CTDSP2, CTSF, CUL3, CUL5, CWF19L2, CXXC5, CYB5R4, CYFIP2, CYLD, CYP2U1, DBF4, DBI, DCAF16, DCAF7, DCUN1D5, DDHD1, DDHD2, DDX17, DENND5A, DESI1, DHRS1, DHRS4, DHTKD1, DIAPH1, DICER1, DIDO1, DIP2B, DLST, DNAJA2, DNAJC10, DNAJC21, DNM1L, DOCK2, DOP1A, DPPA4, DST, DTNBP1, DUS1L, DVL3, DYNC1LI2, DYNLT3, DYRK1A, DYRK2, E2F3, EAF2, ECI1, EHMT2, EIF2AK1, EIF2B1, EIF2S3, EIF3B, EIF4B, EIF4EBP2, EIF4G3, EIF5A, EMB, EMD, ENTR1, EPHB6, ERAP1, ERC1, EREG, ERG, ETFB, ETV6, EVA1B, EXOC1, FAM117A, FAM204A, FAM228B, FAM76A, FAM76B, FAM89B, FARSA, FBL, FBRSL1, FBXO33, FBXW9, FERMT3, FGFR1OP2, FIBP, FKBP5, FLI1, FLT3, FNBP4, FOXK2, FRA10AC1, FRG1, FRMD4B, FRYL, FTO, FYTTD1, GADD45A, GALK1, GALNT1, GATAD1, GCC2, GCNT1, GIGYF1, GIMAP2, GLRX5, GLS, GNA13, GNAI2, GNAQ, GOLGA4, GOLGA8A, GOLGB1, GOLIM4, GOLM2, GOSR1, GPANK1, GPS1, GRAMD1A, GRINA, GRIPAP1, GTF2I, H1-10, H1-3, H1-4, H1-5, H2AC25, H4C3, HACD1, HACD4, HDAC8, HDGF, HDGFL3, HEBP1, HEBP2, HERC4, HGSNAT, HLA-F, HLTF, HMGXB3, HNRNPAB, HNRNPD, HNRNPL, HOXA10, HOXA9, HSCB, ICE1, IDH3G, IFI44, IFRD2, IL18, IMP3, IMPA2, INO80, IRAK3, IRAK4, IREB2, IRF2BP2, ISCU, ISY1, ITPR2, JAK1, JARID2, JOSD1, KAT8, KATNA1, KATNBL1, KCTD3, KDM1A, KGD4, KHDRBS1, KHSRP, KIAA1143, KIF20B, KIF22, KIF2A, KIF9, KIN, KIT, KMT2A, KMT5A, KPNA1, KRCC1, KRT18, KXD1, LAMTOR1, LARP1, LATS1, LCMT1, LIMS1, LMO2, LNPEP, LPP, LRFN4, LRRC57, LRRC58, LRRC75A, LSM14A, LTB4R, LYL1, MACF1, MAD2L2, MAML3, MAN1A1, MAP2K2, MAP3K7, MAP4K4, MAPKAPK2, MAPKAPK5, MAPRE2, MARK3, MATK, MAZ, MBD2, MBP, MCM3AP, MCRIP2, MCUB, MCUR1, MEAF6, MED13L, MED21, MED29, MFSD11, MGLL, MIB2, MICU2, MIS18A, MIS18BP1, MKLN1, MLLT10, MLXIP, MNAT1, MON2, MORN2, MPHOSPH9, MPRIP, MRM3, MRPL16, MRPL48, MRPL9, MRPS5, MSH3, MSRB3, MT-ATP8, MTAP, MTPN, MTR, MTURN, MXD4, MYB, MYCBP2, MYH9, MYO5C, MZT2A, MZT2B, N4BP1, N4BP2, NAA50, NAIP, NAP1L4, NARS1, NBN, NCAPD3, NCAPG2, NCBP2AS2, NCOA7, NDE1, NDUFAF6, NENF, NET1, NFATC3, NFIC, NFYB, NGLY1, NIN, NIPBL, NIPSNAP2, NKAP, NMRAL1, NOG, NPDC1, NPW, NREP, NSA2, NSD2, NT5DC1, NTMT1, NUB1, NUBP2, NUDCD1, NUDT3, NUMA1, NUMB, NUP50, NUP54, NUP62, OGT, OPA1, OPTN, OSBPL1A, OSBPL8, OSGIN2, OSTF1, OTUD5, PACS1, PAFAH1B1, PAFAH1B3, PANK2, PAQR4, PARP14, PARVG, PAWR, PAXBP1, PBRM1, PCNX1, PDAP1, PDK1, PER1, PEX1, PGM2, PHF10, PHF20L1, PHF6, PHKA2, PHKB, PI4KA, PIBF1, PIK3C3, PIK3R1, PIKFYVE, PKD2, PKN2, PLAAT4, PLCXD1, PLEKHA3, PLEKHO1, PLPBP, PM20D2, PNRC1, POLD2, POLK, POLR2A, POLR2H, PPA1, PPDPF, PPFIA1, PPIH, PPIL4, PPIP5K2, PPP1R14B, PPP2R5C, PPP2R5E, PPP4R2, PPP4R3A, PRAM1, PRDM2, PRDX2, PREX1, PRKACB, PRKCH, PRKCI, PRKX, PRPF3, PRPS2, PRRC2B, PSMD9, PSME4, PSMG4, PTAR1, PTMS, PTP4A2, PTPN11, PUS7L, PWWP2A, PYGL, R3HDM1, RAB10, RAB11B, RAB11FIP2, RAB13, RAB32, RAB37, RABGAP1, RAD23B, RALGAPA1, RANBP3, RAP1A, RAP1GDS1, RARS1, RASA2, RASSF1, RB1CC1, RBM15B, RBM17, RBM28, RBM6, RCSD1, REPS1, RERE, RETREG2, REV1, REXO2, RFC1, RFLNB, RIF1, RIPOR2, RNASEH2B, RNF114, RNF115, RNF130, RNF20, ROCK2, RP9, RPRD2, RREB1, RWDD1, S100A11, S100PBP, SAMD1, SAMD9L, SAP30, SATB1, SCARB2, SDE2, SDHA, SDHAF2, SDK2, SEC14L1, SEC22B, SECISBP2, SEPHS2, SEPTIN9, SETDB2, SETX, SF3A1, SFT2D2, SH3KBP1, SIAH2, SIGIRR, SIN3A, SIRT1, SLAIN2, SLC30A9, SLC33A2, SLC66A2, SLF2, SLK, SLX4IP, SMARCA2, SMARCA5, SMARCC2, SMC4, SMC5, SMG1, SMG7, SMIM12, SMIM24, SMIM3, SNX20, SOD2, SP100, SP110, SPATA7, SPECC1, SPG21, SRM, SRP72, SRSF9, SSBP4, SSNA1, SSU72, ST8SIA4, STAG2, STARD3NL, STAT5B, STIM2, STK11, STK17B, STN1, STUB1, STX7, STX8, STXBP3, SUN2, SURF2, SVBP, SVIP, SYK, SZRD1, TAF1, TAF10, TAF15, TAPT1, TASOR2, TBC1D10B, TBC1D15, TBC1D2B, TBC1D5, TCEA2, TCERG1, TCF4, TESMIN, TESPA1, TFDP1, TFEC, TGOLN2, THAP6, THUMPD3, TIMM50, TLE5, TLK1, TLK2, TM9SF3, TMA16, TMED8, TMEM134, TMEM167A, TMEM238, TMEM259, TNK2, TOP2A, TOP2B, TP53, TP53INP1, TPD52, TPGS1, TPM4, TPP2, TPRKB, TRABD, TRAF5, TRANK1, TRIM22, TRIM24, TRIM38, TRIM44, TRIM56, TRMT11, TRPS1, TSPAN3, TSPO, TSR1, TSR3, TTC3, TTC32, TTF2, TUBGCP2, TUBGCP3, TUT4, TXNIP, TXNL4A, UBAC1, UBE2K, UBE2M, UBE2S, UBE3A, UBL3, UBL7, UBN1, UBR3, UBR4, UBR5, UBR7, UBTF, UBXN7, UCP2, UGP2, ULK1, UNK, UPF3A, URI1, USF2, USP10, USP22, USP46, USP6NL, UTP14A, UTRN, UVRAG, VAV3, VHL, VPS13A, VPS36, VPS37A, VPS4A, VPS51, VRK1, VTI1B, WASHC4, WDR43, WHR1, WIPI2, WNK1, WRN, XAF1, XPC, XPO1, XPO5, XRN1, YBX3, YPEL3, YTHDC1, YWHAH, YY1, ZBTB20, ZBTB44, ZC3H18, ZC3H6, ZC3HAV1, ZCCHC10, ZCCHC7, ZCRB1, ZEB2, ZFAND6, ZFC3H1, ZMYM4, ZMYND8, ZNF106, ZNF136, ZNF141, ZNF217, ZNF268, ZNF292, ZNF37A, ZNF43, ZNF439, ZNF480, ZNF544, ZNF609, ZNF652, ZNF669, ZNF718, ZNF738, ZNF766, ZNF91, ZNRD2, ZNRF1, ZNRF2
